Paper: PMC5524348 (part 2 of 2)
Source: Rummagene, which extracts columns of genes from supplementary tables. Genes are given as human symbols even where the study used another organism, and not in the table's order.

Column: pone.0181667.s005.xlsx-Inflammation-MolCon
Caption: from IMEx-curated databases in the ER stress and inflammation networks (for more details, see **S5 Table**)  Loci derived from IMEx databases.(XLSX)  Click here for additional data file
Genes (21): CD24, CHUK, DNMT1, DNMT3B, EGFR, HSPB1, LYN, MAPK1, MAPK3, MAPKAPK2, MAPKAPK3, MYC, NCOA3, PAG1, PRKCB, PTEN, RACK1, RASA1, RELA, SDC2, UBC

Column: pone.0181667.s005.xlsx-Inflammation-UniProt
Caption: from IMEx-curated databases in the ER stress and inflammation networks (for more details, see **S5 Table**)  Loci derived from IMEx databases.(XLSX)  Click here for additional data file
Genes (183): ADGRB1, AHI1, ANXA5, ARCN1, ARHGAP10, ARHGAP26, ATF2, ATG14, ATL1, ATXN3, AZI2, BAIAP3, BCL2L11, BECN1, C1QBP, C3, CASP10, CASP8, CBL, CBX6, CCND1, CCNE1, CD59, CDC37, CFH, CHUK, COPA, COPB1, COPB2, COPG1, COPS5, CREB1, CREBBP, CSNK1A1, DAB2, DAB2IP, DCTN1, DDX3X, DHX9, DNMT1, ESR1, ESYT2, F2RL1, FADD, FAS, FOXO3, GFI1, HAP1, HCFC2, HSP90AA1, HSP90AB1, HSPA9, HTT, IFIH1, IFT54, IKBKB, IKBKE, IKBKG, IL33R, IL6, IL6R, IRAK2, IRAK4, IRF3, IRF7, ITM2B, ITSN1, ITSN2, JUN, KAT2B, KDELR1, KIF5A, LY96, LYN, MAPK1, MAPK8, MAVS, MED15, MIF, MLPH, MYD88, MYOF, NBAS, NCOA3, NEFM, NFKB1, NFKBIA, NFKBIB, NHLRC1, NOD1, NOX4, NRBF2, PCM1, PDE3B, PIK3C2B, PIK3C3, PIK3R4, PKN3, PLCG1, PML, PPP1CA, PPP2R5A, PPP2R5D, PRKCA, PRKCD, PRPF8, PSMA1, PSMA2, PSMA4, PSMB1, PTEN, PTPN2, PYCARD, RAB11A, RAB11FIP2, RAB27A, RAB39A, RAC1, RELA, RFFL, RIGI, RINT1, RIPK1, RIPK2, RNF34, RPGRIP1L, RUBCN, RUSC1, S100A8, SEC23A, SEC24B, SEC24C, SEC24D, SETX, SGO1, SGO2, SH3GLB1, SIRT1, SNRNP200, SNRNP40, SNW1, SOAT1, STUB1, STX18, SURF4, SYTL2, TANK, TBK1, TBKBP1, TICAM1, TICAM2, TIRAP, TLR4, TMED10, TMED2, TMED7, TMED9, TNFAIP3, TNFRSF1A, TNIP1, TRAF3, TRAF3IP2, TRAF6, TRAFD1, TRIM27, TRO, UBA52, UBB, UBC, UBE2D1, UBE2D2, UBE2D3, UBE2N, UBE2V1, UBIAD1, UCHL5, UHRF2, UVRAG, VIL1, VMP1, VTN, ZNF16, ZW10

Column: pone.0181667.s008.xlsx-Topological_Parameters-Node_Name
Caption: and betweenness value were identified, Fig 3 and Table 5 (for more detail, see **S8 Table**)  Topological parameters.(XLSX)  Click here for additional data file
Genes (779): A2M, ABCG2, ABRAXAS2, ACAT2, ACBD3, ACBD6, ACLY, ACTA2, ACTBL2, ACTN1, ADAP2, ADCYAP1, ADRB2, ADSL, AFG3L2, AGO1, AGO2, AGO3, AHSA1, AIFM1, AIMP1, AIMP2, ALDH9A1, ALPL, AMOTL2, ANAPC4, ANKRD10, ANO3, ANTKMT, ANXA3, ANXA5, APBB3, APEX1, APLP1, APLP2, APOA1, APOBEC3C, APOE, APP, APPBP2, AR, ARF4, ARMCX5, ARRB2, ASAP1, ASB9, ASRGL1, ATAD3A, ATF1, ATF2, ATF4, ATP2A3, ATP5F1A, ATP5F1B, ATP5F1C, ATP5F1D, ATP5PB, ATP5PO, ATPAF2, AURKA, BASP1, BATF3, BCAR1, BCAR3, BCL2L12, BCL6, BEX1, BHLHE40, BID, BIRC3, BRAF, BRCC3, BTK, C1QB, C1QBP, C1orf216, C1orf50, C6, C7orf25, C8orf33, CAAP1, CACYBP, CALB1, CALR, CAMLG, CARD11, CASP1, CASP7, CASP9, CAT, CBFB, CBX8, CCAR1, CCDC59, CCHCR1, CCL2, CCL20, CCL5, CCT4, CCT5, CCT6A, CD19, CD247, CDC27, CDC6, CDC73, CDH1, CDK1, CDK2, CDKN1A, CDKN2A, CDKN2AIP, CDSN, CEBPG, CEP128, CEP43, CEP72, CFH, CHD3, CHEK2, CITED1, CKAP4, CLU, CNKSR2, CNNM3, CNPY2, COL2A1, COL9A2, COLGALT1, COMMD4, COMMD5, COPB2, COPS2, COPS5, CORO2B, CPAP, CPNE2, CPNE6, CPNE7, CPSF6, CPXM1, CREBBP, CREBZF, CRIP1, CS, CSDE1, CSF2RA, CSF3R, CSNK1E, CSNK2A1, CSNK2B, CTC1, CTNNB1, CTTN, CUEDC1, CUL2, CYB5A, CYB5B, CYLD, DAB2, DAD1, DAPK3, DAZAP2, DBN1, DCAF11, DCAF6, DDB1, DDC, DDIT3, DDIT4, DDIT4L, DDT, DDX17, DDX39A, DDX3X, DGCR2, DHCR24, DIRAS2, DLC1, DNAJA1, DNAJB1, DNAJB11, DNAJB4, DNAJC7, DNMT1, DNMT3A, DNMT3B, DOCK6, DPEP1, DPM1, DSTN, DUSP2, DUSP23, DUSP6, DUSP7, EDA2R, EDAR, EDARADD, EED, EEF2, EGFR, EIF1AX, EIF2AK3, EIF4G2, ELF3, ELK1, ELP1, EMD, ERCC6, ERO1A, ETF1, ETFB, ETS1, EWSR1, EZH2, F2RL1, F7, FABP7, FADD, FAM114A1, FAN1, FASLG, FASN, FBXL15, FCER1G, FCHSD2, FHL2, FKBP4, FLNA, FLNB, FLNC, FLT3, FLT4, FOS, FOSB, FOXC1, FOXD4, FOXO3, FOXP1, FRK, FSBP, FSTL1, FTH1, FUBP1, FUS, FXYD7, FYN, G3BP1, GABARAP, GABPB1, GABPB2, GADD45G, GALNT3, GAPDH, GCC1, GCN1, GCSAM, GEMIN5, GFAP, GFI1, GGA3, GH1, GIT2, GLDC, GLUD1, GLUL, GNAI3, GOLGA1, GRB2, GRB7, GRHPR, GRK2, GSTO1, GSTP1, GUCY1A1, H1-0, H1-2, H2AC8, H2BC3, H4C1, HAP1, HBA1, HDAC1, HDAC2, HDAC3, HDAC6, HECW1, HERPUD1, HES6, HGS, HLF, HMG20A, HMGCS1, HNRNPAB, HOMER2, HOMER3, HPD, HPRT1, HSD17B4, HSD17B8, HSP90AA1, HSP90AB1, HSP90B1, HSPA1A, HSPA2, HSPA5, HSPA6, HSPB1, HSPD1, HSPE1, HSPH1, HUS1, HYOU1, IBTK, ICAM1, ID2, IFNGR1, IFT54, IKBKB, IKBKE, IKBKG, IL15, IL1B, ILK, INO80E, INTS3, IQCB1, IRAK1, IRAK3, IRF3, IRF7, IRS4, ISG15, ISL1, ISYNA1, ITGB4, ITGB5, ITK, ITM2A, ITPRID2, JAKMIP1, JUNB, KAT2B, KAT5, KCTD12, KCTD17, KDM2A, KEAP1, KIF5B, KIF6, KIT, KLF5, KNSTRN, KPNB1, KRT40, KRT5, LAGE3, LCK, LCMT1, LDHA, LDOC1, LEPR, LIMA1, LMNB1, LMO2, LONRF3, LPXN, LUZP4, LY96, LYN, MAGED1, MAGI3, MALT1, MANF, MAP2K1, MAP3K1, MAP3K14, MAP3K3, MAP3K4, MAP3K7, MAP3K7CL, MAP3K8, MAPK1, MAPK3, MAPKAPK3, MAPKAPK5, MAPT, MARCKS, MAST3, MBD4, MBIP, MCCC1, MCM2, MCM3, MCM7, MDM2, MED9, MICAL1, MIF, MOB1A, MON1A, MPEG1, MPP3, MRPL12, MRPL19, MRPS14, MRTO4, MSH3, MTMR1, MTNR1B, MYC, MYD88, MYH9, MYL12A, MYLK2, MYO1C, MYO1D, MYO5C, MYOZ1, MYRIP, MZT2B, NAA50, NAPA, NCBP2, NCK1, NDUFB9, NDUFS1, NEBL, NECAB3, NEDD4, NFKB1, NFKBIA, NFKBIB, NFKBIE, NFKBIZ, NGFR, NHERF1, NHERF2, NIPSNAP3A, NME2, NME5, NR1H4, NR3C1, NRAS, NRIP1, NT5C, NUDT5, NUMB, NXPH3, ODAM, OR10J1, OSGIN1, OTUB1, P4HA1, PAICS, PAK5, PALD1, PARD6A, PAWR, PCBD1, PCCB, PCGF2, PCNA, PDGFRB, PDGFRL, PDHB, PDIA4, PDIA6, PEG10, PELI3, PEX39, PFKL, PFKP, PGAM1, PGD, PHF3, PIAS4, PIK3C2B, PIM2, PKM, PKN3, PKNOX2, PLA2G4A, PLCG2, PLK1, PLS3, PNMA8A, PNN, PNO1, POLDIP2, POLI, POLR2C, POLR3D, POLR3F, PPARG, PPIB, PPID, PPP2R1A, PRAM1, PREP, PRKCB, PRKCD, PRKD3, PRPF19, PRPS1, PRPSAP1, PRPSAP2, PRSS1, PSEN1, PSMA1, PSMA2, PSMA6, PSMB1, PSMB3, PSMB4, PSMB5, PSMC1, PSMC3, PSMC5, PSMD11, PSMD12, PSMD3, PSMD5, PSMD7, PTEN, PTGER2, PTGES3, PTK2B, PTN, PTPMT1, PTPN22, PTPRB, PTPRF, PTPRG, PTPRK, PTTG1, PWP1, PYCARD, PYGL, PYROXD2, RAB11FIP5, RAB17, RAB7A, RAP1B, RASA1, RBCK1, RBM6, RBPMS, RBX1, RCC1, RCN2, RDX, RELA, REPS1, REXO2, RGS2, RGS7, RHOA, RHPN2, RIDA, RIMS2, RING1, RIPK2, RLIM, RNF126, RNF168, RNF20, RNF31, RNF43, RNF7, RPL11, RPL23A, RPS10, RPS11, RPS14, RPS16, RPS18, RPS19, RPS27A, RPS27L, RPS3, RPS6KA2, RTN4, RWDD3, RXRA, S100A10, S100A11, S100A2, S100A8, S100A9, SAMHD1, SAR1A, SBF2, SCAND1, SCRIB, SERPINA3, SERPINH1, SERTAD1, SF1, SF3A1, SH2B3, SH3BP4, SH3BP5, SH3GLB1, SH3RF1, SH3RF3, SIAH1, SIAH2, SIN3A, SIRT1, SIRT2, SLC16A1, SLC22A6, SLC25A10, SLC25A13, SLC25A22, SLC25A3, SLC25A4, SLC2A1, SLC33A2, SLC4A10, SMAD4, SMAD6, SMAD7, SMARCA4, SMC4, SMURF2, SNAI1, SNCA, SND1, SNRPB2, SNW1, SNX3, SNX7, SNX9, SPART, SPHK1, SPON1, SPRY2, SPTA1, SQSTM1, SRC, SREBF2, SSX2IP, STAM, STAT3, STING1, STK16, STK40, STT3A, SUMO1, SYMPK, TAB1, TAB2, TAB3, TACSTD2, TAF1D, TAF6, TAF9, TAGLN, TARDBP, TAX1BP1, TBC1D7, TBKBP1, TBP, TBR1, TCAP, TCP11L1, TCTN1, TCTN2, TEDC1, TEK, TENT5A, TEPSIN, TFPI2, TGFB1, TGFB2, TGM2, THOP1, TIAL1, TICAM2, TIMM13, TIMM17A, TIRAP, TK1, TLE1, TLR3, TLR4, TLR5, TMED9, TMEM139, TMEM17, TMEM216, TMEM62, TMSB10, TNFAIP3, TNFRSF10A, TNIK, TNIP2, TNIP3, TNNI3, TNS3, TOLLIP, TOMM22, TOPBP1, TP53, TPD52L2, TPI1, TPM2, TPT1, TRAF1, TRAF2, TRAF3, TRAF5, TRAF6, TRAFD1, TRAP1, TRAPPC13, TRIM17, TRIM27, TRIP4, TRMT112, TSC1, TSLP, TSNAX, TTC9C, TTLL12, TTYH2, TUBA8, TUBB2B, TUBB4B, TUBB6, TUBGCP5, TWIST1, TWIST2, UBA52, UBASH3A, UBB, UBC, UBE2K, UBE2V2, UBE2W, UBQLN4, UBR4, UHRF1, UHRF2, ULK2, UQCC2, UQCRC1, UQCRC2, USO1, USP16, USP43, UTP14A, UTP3, VARS1, VAV1, VPS4A, VRK1, VTN, WDR24, WDR43, WNT5B, XPO1, XPO5, XRCC3, YEATS4, YY1, ZBTB16, ZBTB8A, ZC3H15, ZCCHC12, ZFYVE9, ZHX1, ZIC3, ZNF133, ZNF16, ZNF33B, ZNHIT1

Column: pone.0181667.s001.xlsx-Intersection_Nodes-Node_IDs; pone.0181667.s006.xlsx-Node_Table-name
Caption: the functional annotation tool, and retrieved Gene Ontology (GO) terms (for more details, see **S1 Table**)  Enrichment analysis input.(XLSX)  Click here for additional data file
Genes (265): A2M, AAK1, ABL1, ACLY, AHNAK, AKT1, APC, APH1A, APOD, APP, ARAF, ARRB1, ARRB2, ASB7, ATF2, ATF3, ATF4, ATF6, ATF7, B2M, BACH1, BAD, BAG2, BAG6, BATF, BATF3, BAX, BCAR1, BCL2, BCL6, BRAF, BTRC, CAD, CALR, CALU, CANX, CASP8, CAV1, CD40, CDC37, CDC5L, CDK2AP2, CDK6, CDKN2AIP, CEBPB, CEBPG, CEP72, CFTR, CKAP4, CKAP5, CLU, CNTRL, COP1, COPS5, CREB1, CREB3, CREB3L3, CREBBP, CRTC3, CSE1L, CSNK2A1, CTNNA1, DAPK3, DCC, DDC, DDIT3, DDX24, DDX3X, DGCR2, DISC1, DNAJB1, DNAJB4, DVL2, E2F3, EBP, EEF1D, EGFR, EIF1B, EIF2A, EIF2AK2, EIF2S1, EIF2S2, EIF2S3, EIF4G1, ELF3, EMSY, EP300, EPB41, ERBB2, ERBB3, ERN1, ESR1, ESR2, FAF2, FANCC, FASN, FN1, FOS, FOSL2, FOXK2, FUS, GABARAP, GABARAPL1, GABARAPL2, GBA1, GCC1, GRB2, H2AX, HAUS7, HDGF, HNRNPA1, HNRNPA1L2, HNRNPA2B1, HNRNPA3, HNRNPAB, HNRNPD, HNRNPDL, HNRNPH2, HSD17B14, HSP90B1, HSPA1A, HSPA4L, HSPA5, HSPA8, HSPB1, HSPD1, HSPH1, HYOU1, ID2, IKBKB, IKBKG, IQCB1, ITGB3BP, JAG1, JUN, JUNB, KHDRBS1, KPNA2, KSR1, LAMA1, LDOC1, LMNB1, LMO2, LRIF1, LYAR, MAP1LC3A, MAP1LC3B, MAP2K1, MAP2K7, MAP3K1, MAP3K14, MAP3K3, MAP3K7, MAP3K8, MAP4, MAPK13, MAPK6, MAST3, MDM2, MLH1, NCOR2, NEDD8, NFE2L1, NFIL3, NFKB1, NFKB2, NFKBIA, NFKBIB, NFKBIE, NPHP4, NR4A1, NUCB1, NUP62, OS9, PAK2, PAWR, PDIA2, PDIA3, PDIA6, PELI2, POLR1D, POLR2C, POLR2E, PPIB, PPP1CC, PPP2R2B, PRKCA, PRKCSH, PRKDC, PSMA5, PSMA6, PSMA7, PSMC5, PSME3, PTCD3, PTEN, RAF1, RAPGEF6, RCN1, REL, RELA, RELB, REPS1, RFWD3, RIOK3, RIPK1, RIPK3, RPS6, RXRB, SET, SH3BP4, SIRT1, SIRT3, SLC33A1, SMARCB1, SNCA, SNW1, SOD2, SOST, SPART, SPOP, SREBF2, SRPK2, STIP1, STK4, STK40, STMN1, STUB1, TAB1, TAB2, TAGLN2, TANK, TBK1, TCTN1, TCTN2, TCTN3, TERF1, TFG, TGM2, TMEM216, TNFRSF10D, TNFRSF14, TNFRSF1A, TNFRSF1B, TP53, TP63, TRAF6, TRAFD1, TRIB3, TTR, TXNDC11, UBC, UBL4A, UBQLN4, UGGT1, UPF1, USP7, VCAM1, VIM, VPS37C, XPO5, XRCC3, YWHAB, ZBTB25, ZNF212

Column: pone.0181667.s007.xlsx-Node_Table-name
Caption: 785 nodes and 4215 edges were examined for centrality parameters (for more detail, see **S7 Table**)  The most expressed active subnetwork.(XLSX)  Click here for additional data file
Genes (779): A2M, ABCG2, ABRAXAS2, ACAT2, ACBD3, ACBD6, ACLY, ACTA2, ACTBL2, ACTN1, ADAP2, ADCYAP1, ADRB2, ADSL, AFG3L2, AGO1, AGO2, AGO3, AHSA1, AIFM1, AIMP1, AIMP2, ALDH9A1, ALPL, AMOTL2, ANAPC4, ANKRD10, ANO3, ANTKMT, ANXA3, ANXA5, APBB3, APEX1, APLP1, APLP2, APOA1, APOBEC3C, APOE, APP, APPBP2, AR, ARF4, ARMCX5, ARRB2, ASAP1, ASB9, ASRGL1, ATAD3A, ATF1, ATF2, ATF4, ATP2A3, ATP5F1A, ATP5F1B, ATP5F1C, ATP5F1D, ATP5PB, ATP5PO, ATPAF2, AURKA, BASP1, BATF3, BCAR1, BCAR3, BCL2L12, BCL6, BEX1, BHLHE40, BID, BIRC3, BRAF, BRCC3, BTK, BUD23, C1QB, C1QBP, C1orf216, C1orf50, C6, C7orf25, C8orf33, CAAP1, CACYBP, CALB1, CALR, CAMLG, CARD11, CASP1, CASP7, CASP9, CAT, CBFB, CBX8, CCAR1, CCDC59, CCHCR1, CCL2, CCL20, CCL5, CCT4, CCT5, CCT6A, CD19, CD247, CDC27, CDC6, CDC73, CDH1, CDK1, CDK2, CDKN1A, CDKN2A, CDKN2AIP, CDSN, CEBPG, CEP128, CEP43, CEP72, CFH, CHD3, CHEK2, CITED1, CKAP4, CLU, CNKSR2, CNNM3, CNPY2, COL2A1, COL9A2, COLGALT1, COMMD4, COMMD5, COPB2, COPS2, COPS5, CORO2B, CPAP, CPNE2, CPNE6, CPNE7, CPSF6, CPXM1, CREBBP, CREBZF, CRIP1, CS, CSDE1, CSF2RA, CSF3R, CSNK1E, CSNK2A1, CSNK2B, CTC1, CTNNB1, CTTN, CUEDC1, CUL2, CYB5A, CYB5B, CYLD, DAB2, DAD1, DAPK3, DAZAP2, DBN1, DCAF11, DCAF6, DDB1, DDC, DDIT3, DDIT4, DDIT4L, DDT, DDX17, DDX39A, DDX3X, DGCR2, DHCR24, DIRAS2, DLC1, DNAJA1, DNAJB1, DNAJB11, DNAJB4, DNAJC7, DNMT1, DNMT3A, DNMT3B, DOCK6, DPEP1, DPM1, DSTN, DUSP2, DUSP23, DUSP6, DUSP7, EDA2R, EDAR, EDARADD, EED, EEF2, EGFR, EIF1AX, EIF2AK3, EIF4G2, ELF3, ELK1, ELP1, EMD, ERCC6, ERO1A, ETF1, ETFB, ETS1, EWSR1, EZH2, F2RL1, F7, FABP7, FADD, FAM114A1, FAN1, FASLG, FASN, FBXL15, FCER1G, FCHSD2, FHL2, FKBP4, FLNA, FLNB, FLNC, FLT3, FLT4, FOS, FOSB, FOXC1, FOXD4, FOXO3, FOXP1, FRK, FSBP, FSTL1, FTH1, FUBP1, FUS, FXYD7, FYN, G3BP1, GABARAP, GABPB1, GABPB2, GADD45G, GALNT3, GAPDH, GCC1, GCN1, GEMIN5, GFAP, GFI1, GGA3, GH1, GIT2, GLDC, GLUD1, GLUL, GNAI3, GOLGA1, GRB2, GRB7, GRHPR, GRK2, GSTO1, GSTP1, GUCY1A1, H1-0, H1-2, H2AC8, H2BC3, H4C1, HAP1, HBA1, HDAC1, HDAC2, HDAC3, HDAC6, HECW1, HERPUD1, HES6, HGS, HLF, HMG20A, HMGCS1, HNRNPAB, HOMER2, HOMER3, HPD, HPRT1, HSD17B4, HSD17B8, HSP90AA1, HSP90AB1, HSP90B1, HSPA1A, HSPA2, HSPA5, HSPA6, HSPB1, HSPD1, HSPE1, HSPH1, HUS1, HYOU1, IBTK, ICAM1, ID2, IFNGR1, IFT54, IGSF21, IKBKB, IKBKE, IKBKG, IL1B, ILK, INO80E, INTS3, IQCB1, IRAK1, IRAK3, IRF3, IRF7, IRS4, ISG15, ISL1, ISYNA1, ITGB4, ITGB5, ITK, ITM2A, ITPRID2, JAKMIP1, JUNB, KAT2B, KAT5, KCTD12, KCTD17, KDM2A, KEAP1, KIF5B, KIF6, KIT, KLF5, KNSTRN, KPNB1, KRT40, KRT5, LAGE3, LCK, LCMT1, LDHA, LDOC1, LEPR, LIMA1, LMNB1, LMO2, LONRF3, LPXN, LUZP4, LY96, LYN, MAGED1, MAGI3, MALT1, MANF, MAP2K1, MAP3K1, MAP3K14, MAP3K3, MAP3K4, MAP3K7, MAP3K7CL, MAP3K8, MAPK1, MAPK3, MAPKAPK3, MAPKAPK5, MAPT, MARCKS, MAST3, MBD4, MBIP, MCCC1, MCM2, MCM3, MCM7, MDM2, MED9, MICAL1, MIF, MOB1A, MON1A, MPEG1, MPP3, MRPL12, MRPL19, MRPS14, MRTO4, MSH3, MTMR1, MTNR1B, MYC, MYD88, MYH9, MYL12A, MYLK2, MYO1C, MYO1D, MYO5C, MYOZ1, MYRIP, MZT2B, NAA50, NAPA, NCBP2, NCK1, NDUFB9, NDUFS1, NEBL, NECAB3, NEDD4, NFKB1, NFKBIA, NFKBIB, NFKBIE, NFKBIZ, NGFR, NHERF1, NHERF2, NIPSNAP3A, NME2, NME5, NR1H4, NR3C1, NRAS, NRIP1, NT5C, NUDT5, NUMB, NXPH3, ODAM, OR10J1, OTUB1, P4HA1, PAICS, PAK5, PALD1, PARD6A, PAWR, PCBD1, PCCB, PCGF2, PCNA, PDGFRB, PDGFRL, PDHB, PDIA4, PDIA6, PEG10, PELI3, PEX39, PFKL, PFKP, PGAM1, PGD, PHF3, PIAS4, PIK3C2B, PIM2, PKM, PKN3, PKNOX2, PLA2G4A, PLCG2, PLK1, PLS3, PNMA8A, PNN, PNO1, POLDIP2, POLI, POLR2C, POLR3D, POLR3F, PPARG, PPIB, PPID, PPP2R1A, PRAM1, PREP, PRKCB, PRKCD, PRKD3, PRPF19, PRPS1, PRPSAP1, PRPSAP2, PRSS1, PSEN1, PSMA1, PSMA2, PSMA6, PSMB1, PSMB3, PSMB4, PSMB5, PSMC1, PSMC3, PSMC5, PSMD11, PSMD12, PSMD3, PSMD5, PSMD7, PTEN, PTGER2, PTGES3, PTK2B, PTN, PTPMT1, PTPN22, PTPRB, PTPRF, PTPRG, PTPRK, PTTG1, PWP1, PYCARD, PYGL, PYROXD2, RAB11FIP5, RAB17, RAB7A, RAP1B, RASA1, RBCK1, RBM6, RBPMS, RBX1, RCC1, RCN2, RDX, RELA, REPS1, REXO2, RGS2, RGS7, RHOA, RHPN2, RIDA, RIMS2, RING1, RIPK2, RLIM, RNF126, RNF168, RNF20, RNF31, RNF43, RNF7, RPL11, RPL23A, RPS10, RPS11, RPS14, RPS16, RPS18, RPS19, RPS27A, RPS27L, RPS3, RPS6KA2, RTN4, RWDD3, RXRA, S100A10, S100A11, S100A2, S100A8, S100A9, SAMHD1, SAR1A, SBF2, SCAND1, SCRIB, SERPINA3, SERPINH1, SERTAD1, SF1, SF3A1, SH2B3, SH3BP4, SH3BP5, SH3GLB1, SH3RF1, SH3RF3, SIAH1, SIAH2, SIN3A, SIRT1, SIRT2, SKIC8, SLC16A1, SLC22A6, SLC25A10, SLC25A13, SLC25A22, SLC25A3, SLC25A4, SLC2A1, SLC33A2, SLC4A10, SMAD4, SMAD6, SMAD7, SMARCA4, SMC4, SMURF2, SNAI1, SNCA, SND1, SNRPB2, SNW1, SNX3, SNX7, SNX9, SPART, SPHK1, SPON1, SPRY2, SPTA1, SQSTM1, SRC, SREBF2, SSX2IP, STAM, STAT3, STING1, STK16, STK40, STT3A, SUMO1, SYMPK, TAB1, TAB2, TAB3, TACSTD2, TAF1D, TAF6, TAF9, TAGLN, TARDBP, TAX1BP1, TBC1D7, TBKBP1, TBP, TBR1, TCAP, TCP11L1, TCTN1, TCTN2, TEK, TENT5A, TEPSIN, TFPI2, TGFB1, TGFB2, TGM2, THOP1, TIAL1, TICAM2, TIMM13, TIMM17A, TIRAP, TK1, TLE1, TLR3, TLR4, TLR5, TMED9, TMEM139, TMEM17, TMEM216, TMEM62, TMSB10, TNFAIP3, TNFRSF10A, TNIK, TNIP2, TNIP3, TNNI3, TNS3, TOLLIP, TOMM22, TOPBP1, TP53, TPD52L2, TPI1, TPM2, TPT1, TRAF1, TRAF2, TRAF3, TRAF5, TRAF6, TRAFD1, TRAP1, TRAPPC13, TRIM17, TRIM27, TRIP4, TRMT112, TSC1, TSLP, TSNAX, TTC9C, TTLL12, TTYH2, TUBA8, TUBB2B, TUBB4B, TUBB6, TUBGCP5, TWIST1, TWIST2, UBA52, UBASH3A, UBB, UBC, UBE2K, UBE2V2, UBE2W, UBQLN4, UBR4, UHRF1, UHRF2, ULK2, UQCC2, UQCRC1, UQCRC2, USO1, USP16, USP43, UTP14A, UTP3, VARS1, VAV1, VPS4A, VRK1, VTN, WDR24, WDR43, WNT5B, XPO1, XPO5, XRCC3, YEATS4, YY1, ZBTB16, ZBTB8A, ZC3H15, ZCCHC12, ZFYVE9, ZHX1, ZIC3, ZNF133, ZNF16, ZNF219, ZNF33B, ZNHIT1
